Paper: PMC3721400 (part 1 of 2)
Source: Rummagene, which extracts columns of genes from supplementary tables. Genes are given as human symbols even where the study used another organism, and not in the table's order.

Column: bjc2013315x7.xls-Sheet1-Gene_symbol
Caption: Click here for additional data file
Genes (557): A2M, ACOT11, ACP5, ADAM28, ADAMDEC1, ADGRG1, ADGRG2, AGBL3, AIF1L, AIM2, ALDH3B2, ALKBH6, ALOX5, AMY1A, AMY2B, ANK3, ANKRD22, ANO1, AP1S2, APCDD1, APOC1, APOE, ARHGAP30, ARHGAP8, ARHGAP9, ARID2, ARL4C, ARMC8, ARRDC3, ASH1L, ASRGL1, ATF7IP, ATM, ATP6V1B1, ATPSCKMT, BBOX1, BCL11A, BCL2, BCL2A1, BCL2L11, BCL6, BLNK, BMP7, BMPR1B, BSPRY, BTBD8, BTNL9, C12orf56, C1QA, C1QB, C1QC, C1QTNF3, C1orf162, C1orf210, C21orf91, C2CD5, C3AR1, C4A, C5AR1, CADM1, CAMTA1, CAPS, CARD8, CBFA2T2, CCDC88C, CCL3, CCL4, CCL5, CCL8, CCM2L, CCN6, CCR1, CCR2, CD163, CD24, CD36, CD47, CD52, CD53, CD69, CD74, CD93, CDC42BPA, CDC50B, CDH1, CEBPA, CELSR1, CEP70, CERS6, CFAP70, CHD2, CHD7, CHI3L1, CHKB, CHL1, CHODL, CLDN3, CLDN4, CLDN7, CLEC4A, CLEC7A, CLIC2, CLMN, CMPK2, COL10A1, COL14A1, COL23A1, COX17, CP, CRABP2, CSF1R, CSPG5, CTCFL, CTSS, CWF19L2, CX3CL1, CX3CR1, CXCL10, CXCL11, CXCL13, CXCL9, CXCR4, CYBB, CYP4B1, CYP4X1, CYTIP, CYYR1, DACH1, DEF6, DOCK8, DOCK9, DOK2, DYNLT2, DYRK2, EDNRB, EED, EGFL6, EHF, ELF3, ENPEP, ENPP2, ENTPD1, EOMES, EPCAM, EPHX4, EPN3, ERBB4, ERP27, ESR1, ESRP1, ESYT2, EVI2A, EVI2B, F13A1, FAM107A, FAM124A, FAM135A, FAM3B, FARP1, FCER1G, FCGBP, FCGR1A, FCGR2A, FCGR2B, FCGR3A, FCGR3B, FGD4, FGD5, FGL2, FNBP1, FOLR1, FPR3, FRG1, FRZB, FXYD6, FYB1, GABBR1, GALNT3, GALNT6, GATA3, GGT6, GGTA1, GIMAP2, GIMAP4, GIMAP6, GIMAP7, GIMAP8, GLCCI1, GLMN, GPATCH2, GPM6B, GPNMB, GPR183, GPR34, GPR65, GPX3, GRAMD1C, GRHL1, GRHL2, GRK3, GUCY1A1, GUCY1B1, GZMA, H2AC11, H2AC4, H2AC6, H2BC21, H2BC5, H4C1, HBA1, HCLS1, HERC5, HEY2, HLA-DMA, HLA-DMB, HLA-DPA1, HLA-DPB1, HLA-DQA1, HLA-DRA, HLA-DRB1, HOOK1, HOPX, HOXB7, HOXD1, HSPA6, IFI30, IFI44, IFI44L, IGF1, IGF2BP3, IGK, IGL, IGSF10, IGSF6, IKZF1, IKZF2, IL10RA, IL1RN, IL27RA, IL6R, ILDR1, INAVA, IQGAP2, IRF6, ITGA9, ITGAM, ITGB2, ITGB6, ITIH4, JAG2, KCNE3, KCNJ2, KCNMB2, KCTD12, KDM7A, KICS2, KLHL14, KLHL6, KLK6, KLK7, KLK8, KMT5B, KRT23, KRTCAP3, KYAT3, LAMP3, LAPTM5, LCK, LCP2, LDLRAD4, LEF1, LEMD1, LGR5, LINGO1, LIPT1, LMO2, LNX1, LONP2, LPAR3, LPAR6, LPL, LRATD1, LRIG1, LRP6, LRRC69, LTB, LTBP1, LY75, LYPD1, LYZ, MAFB, MAL, MAL2, MALSU1, MAP7, MARVELD3, MBOAT1, MDH1B, MECOM, MEF2C, MEIS1, MEOX1, MERTK, MFNG, MGAT4A, MMAA, MMP12, MMRN2, MNDA, MPEG1, MPP7, MPPED2, MPZL2, MRC1, MS4A4A, MS4A6A, MS4A7, MSR1, MUC1, MUC20, MX2, MYB, MYCL, MYLIP, MYRIP, N4BP2, N4BP2L1, NACA, NAPB, NAPEPLD, NCALD, NDUFB4, NIPBL, NOTCH3, NOX4, NPAS3, NPR1, NR4A2, NRCAM, OAS2, OTULINL, OVOL2, PABPC1L, PAG1, PARP14, PATJ, PCBD2, PCDH19, PCDH7, PCDHB14, PCDHGA4, PCF11, PCK1, PDCD6, PDE4B, PDE7A, PDK4, PECAM1, PELI1, PGAP1, PGGHG, PHF20L1, PHIP, PIK3AP1, PIK3R3, PKHD1, PLEK, PLEKHA8, PLPP3, PLXNC1, PNISR, POGZ, PPP1R16B, PPP1R1B, PPP1R9A, PPP2R2C, PRAME, PRDM1, PRDM15, PREX1, PRIMA1, PRKCI, PRKCQ, PROM1, PROM2, PRR15L, PRSS2, PRSS8, PTGER4, PTPRC, PTPRG, PTPRO, RAB11FIP4, RAB25, RAPGEF5, RASEF, RASGEF1A, RBM15, REPS1, RESF1, RGCC, RGS1, RHEX, RIPOR2, RNASE1, RNASE6, RNF157, RNPC3, RPS6KA5, RRAGD, RSAD2, RSBN1, RSPO3, RUNX3, RYR1, S100A14, S100A4, S100A8, S100A9, SAMSN1, SCAF11, SCGB1D2, SCGB2A1, SCIN, SCNN1A, SENP7, SEPSECS, SERPINA1, SH3YL1, SHANK2, SIX4, SKAP1, SLA, SLAMF8, SLC16A14, SLC16A6, SLC1A3, SLC27A3, SLC40A1, SLC5A3, SLC6A13, SLFN13, SMN1, SMOC2, SNRK, SORL1, SOS1, SOX17, SPARCL1, SPINK5, SPON1, SPP1, SRGAP3, ST14, ST8SIA4, STAB1, STK4, STRBP, STXBP6, STYK1, SULT1C2, SUSD4, SVIP, SYK, SYT13, SYT17, SYTL1, TACSTD2, TAGAP, TARBP1, TC2N, TCEA3, TDO2, TDRD3, TENT5C, TFAP2A, TFCP2L1, TGFBR3, TGOLN2, THNSL1, THRB, THSD4, THSD7A, TIA1, TIAM1, TIGD7, TLR5, TLR8, TMC4, TMC5, TMC6, TMEM100, TMEM125, TMEM176B, TMEM273, TMEM45B, TMEM79, TMPRSS3, TMT1A, TMTC1, TNFRSF1B, TNFSF10, TNFSF13B, TOP6BL, TOX, TRIM29, TRIM33, TSPAN12, TTC39B, TUBD1, TYROBP, TYSND1, UACA, UCP2, UGT2B28, UGT8, URI1, USP25, USP34, VAV3, VPS13C, VPS8, VSIG4, VTCN1, VWF, WDR33, WDR72, WDR91, XAF1, XK, ZBTB10, ZBTB20, ZBTB33, ZBTB44, ZC2HC1B, ZFP62, ZFP82, ZFYVE16, ZMAT1, ZNF14, ZNF141, ZNF165, ZNF248, ZNF251, ZNF273, ZNF302, ZNF33A, ZNF420, ZNF439, ZNF44, ZNF485, ZNF559, ZNF572, ZNF585A, ZNF594, ZNF638, ZNF718

Column: bjc2013315x2.xls-Sheet1-Gene_symbol
Caption: Click here for additional data file
Genes (736): ABAT, ABCC3, ABI3BP, ABTB3, ACLY, ACO1, ACOT7, ACOT9, ACSL4, ACTA2, ACTG2, ACTR1A, ADAM12, ADAM9, ADAMTS3, ADGRD1, ADGRF4, ADM, ADORA2B, AFAP1, AGA, AHRR, AJUBA, AK5, AKIP1, AKR1B1, AKR1C2, ALDH1A2, ALDH1A3, ALDH1B1, ALDH8A1, ALKAL2, ALPK2, AMIGO2, ANKRD13A, ANKRD13C, ANTXR1, ANXA10, ANXA3, ANXA4, ANXA5, ANXA6, ANXA8, AOX1, AP1S1, AP1S3, AP2A2, APH1B, ARHGDIA, ARHGDIG, ARHGEF26, ARL14, ARMC9, ARPC4, ARPC5, ARSB, ARSI, ARSJ, AS3MT, ASH2L, ASPH, ASPHD1, ATP10D, ATP11A, ATP2C1, ATP7B, ATP8B3, AXL, B4GALT1, BAG2, BAMBI, BASP1, BAX, BCAR3, BCHE, BDKRB1, BDNF, BEAN1, BEX1, BID, BMP1, BMP2, BNC1, BST1, C1QTNF1, C1S, C3orf52, C5orf24, C6orf141, C8orf48, CA3, CALB2, CALD1, CARHSP1, CARS1, CAV1, CAV2, CAVIN1, CAVIN2, CAVIN3, CCDC69, CCDC9B, CCL2, CCL26, CCL7, CCN1, CCN2, CCND2, CCNYL1, CD200, CD44, CD59, CDC25C, CDC6, CDCP1, CDH11, CDH13, CDH2, CDH4, CDH8, CDK14, CDK2, CDKN1A, CELF2, CEMIP, CENPV, CFAP46, CFL2, CHI3L2, CLDN1, CLDN11, CLDN15, CLIC4, CLMP, CMKLR2, CNGB1, CNN1, CNN2, CNRIP1, CNTNAP1, COL4A1, COL4A4, COL4A5, COL4A6, COL5A2, COL8A1, COPZ2, CORO1C, CORO2B, COTL1, CPA4, CPS1, CRIM1, CRLS1, CRTAP, CTH, CTIF, CTNNA1, CTSC, CTSE, CXCL1, CXCL14, CXCL5, CXCL6, CXCL8, CYB5B, CYB5R3, CYP17A1, CYP1B1, CYSTM1, CYTL1, DAB2, DAGLB, DAPK3, DAW1, DCBLD1, DCTD, DDAH1, DDR2, DEF8, DIAPH3, DIMT1, DIRAS3, DKK1, DKK3, DLC1, DLGAP1, DMD, DMRT2, DNAJB6, DOCK1, DOCK5, DPP4, DPYSL4, DRAM1, DRC9, DSC3, DUSP1, DUSP14, DUSP3, DUSP4, EEF1A2, EFEMP1, EFNA5, EHD1, EHD2, EHD4, EIF1, EIF2S3, EIF5A, EIF5A2, ELFN2, ELL2, EMC1, EMP3, ENAH, ENC1, ENTPD4, ENTPD7, EPDR1, ERCC2, ERG28, ERICH5, ERRFI1, ETS1, EZR, F2R, F2RL1, F3, FAM110B, FAM76B, FAXC, FBLIM1, FBLN2, FBN1, FBN2, FCF1, FCMR, FCRLB, FDCSP, FECH, FERMT2, FEZ1, FGF1, FGF2, FGF5, FGF7, FH, FHL1, FHL2, FILIP1L, FKBP11, FKBP1B, FLNC, FLRT2, FMN2, FN1, FOSL1, FOXD1, FOXL2, FRMD4A, FRMD6, FSCN1, FSTL1, FSTL3, GABARAPL1, GALNT10, GAMT, GATA4, GATA5, GATA6, GCLM, GDF15, GFPT2, GHITM, GHR, GKN2, GLIPR1, GLRX, GLRX3, GLS, GNA11, GNAI1, GNB5, GNG12, GPR143, GPR176, GPR37, GPRC5A, GREM1, GRK5, GSDME, GSTM3, GSTO1, GSTT1, GYPC, HABP4, HACD1, HBB, HBEGF, HCCS, HEG1, HHIP, HIVEP3, HKDC1, HMOX2, HNRNPD, HOMER3, HOXA3, HOXA5, HS3ST3A1, HSD17B6, HSD3B1, HSPA2, HSPB3, HSPB7, HSPB8, HYCC1, ICAM1, ID1, ID2, ID3, IER3, IFFO1, IGF2R, IGFBP1, IGFBP4, IGFBP6, IKBIP, IL18, IL1A, IL1B, IL32, IL33, IL6, INF2, INPP5A, IPO5, IRAK2, ISM2, ITGA2, ITGA5, ITGB3, ITSN1, IVL, JAM3, JPH1, JPT1, KATNAL1, KBTBD11, KCNC4, KDELR3, KLF6, KLF9, KLHL29, KLHL7, KRT80, KRTAP2-4, L3HYPDH, LACC1, LACTB, LAMA4, LAMB1, LARP6, LEPROTL1, LETM2, LGALS8, LHX2, LHX9, LIF, LIMA1, LIX1L, LMCD1, LOX, LRRC59, LRRN1, LRRN4, MAF, MALL, MAN1A1, MAP1B, MAP1LC3B, MAP3K7CL, MAP3K8, MAP4K4, MAPK12, MAPRE2, MARCKS, MCC, MDFIC, ME1, MEAK7, MEDAG, MEIOB, MELTF, MFSD2A, MGARP, MGST1, MIB2, MICAL2, MINDY3, MLLT11, MN1, MOXD1, MPDU1, MRPL44, MSANTD3, MSC, MSRB3, MT1E, MT1F, MT1H, MT1HL1, MT1M, MT1X, MTCL1, MTHFD1L, MXRA7, MYADM, MYDGF, MYH9, MYLK, MYO10, MYOZ2, MYRF, NABP1, NACC2, NALF1, NAMPT, NANOS1, NAV1, NCEH1, NDN, NDRG4, NEDD4, NEFH, NEGR1, NF2, NFASC, NFKBIZ, NKX3-1, NLRP1, NNMT, NOCT, NOX1, NPPB, NPY, NQO1, NRP2, NRXN3, NSD2, NT5E, NTMT1, NTNG1, NUDT11, NUTF2, ODAPH, OGFRL1, OLFML1, OLR1, OR2W3, OSMR, OSTM1, P2RX5, P4HA2, P4HA3, PACSIN2, PALM2AKAP2, PAMR1, PAPPA, PAPSS2, PCDH10, PCED1B, PDE10A, PDE4DIP, PDE5A, PDE6D, PDGFD, PDLIM3, PDLIM4, PDLIM5, PDPN, PDZK1IP1, PEAR1, PHLDA2, PHLDB2, PID1, PIEZO2, PIK3CD, PLEK2, PLIN2, PLIN3, PLK2, PLN, PLS3, PLSCR3, PNMA2, POGLUT2, POLH, POSTN, PPP2R1B, PPP3CC, PPP4R4, PRDX2, PROCR, PROSER2, PRPS1, PRR9, PSMB2, PSMD11, PSMD9, PTGES, PTGIS, PTGS2, PTHLH, PTPRH, PVR, PXK, QPCT, RAB11FIP1, RAB27B, RAB32, RAB35, RAB3B, RAB7B, RAB8B, RAC2, RAP1GDS1, RAPH1, RARB, RARRES1, RBM24, RBM3, RBMS3, RBPMS, RBPMS2, RCAN1, RDH10, REC8, RECK, RELL1, REXO2, RFLNA, RFLNB, RFTN1, RGS17, RGS20, RGS4, RGS5, RHOA, RHOB, RHOBTB3, RHOC, RIPOR1, RIPOR3, RNF128, RNH1, RPL23, RPS2, RPS27L, RRAD, RRAS2, RTN4IP1, S1PR1, SAA1, SAE1, SAMD4A, SASH1, SBSPON, SCHIP1, SCLY, SCN1B, SEC23A, SEC24D, SEL1L2, SERPINB2, SERPINB9, SERPINE1, SERPINE2, SERTM1, SFTPD, SGK1, SGPP1, SH2D4A, SH2D5, SH3RF2, SHB, SIM2, SIRPA, SKA1, SLC12A8, SLC16A1, SLC16A3, SLC16A4, SLC1A1, SLC22A3, SLC25A37, SLC25A4, SLC2A6, SLC31A2, SLC35G2, SLC39A14, SLC39A8, SLC47A1, SLC4A4, SLC7A7, SLC9D1, SMAD3, SMPD1, SMPD3, SNAI2, SNAP23, SNCA, SNCAIP, SOCS2, SOD2, SP6, SPANXA1, SPARC, SPEG, SPINK6, SPOCD1, SPOCK1, SPRR2B, SPRR2G, SPTBN1, SQSTM1, SRPX, SRR, SSTR1, ST6GALNAC3, ST7L, STAR, STRADB, STRIP2, STX11, STX2, SUN1, SUSD5, SVEP1, SYNC, SYNJ2, SYNPO2L, TAGLN, TAGLN2, TANGO6, TATDN3, TAX1BP3, TBCE, TBX3, TCEAL2, TCEAL7, TCF21, TCP11L1, TENM2, TFDP1, TFPI, TGFB1I1, TGFB2, TGFBI, TGFBR1, THBS1, THY1, TIMP2, TIMP3, TMED5, TMEM154, TMEM171, TMEM200A, TMEM217, TMEM37, TMEM64, TMEM98, TNC, TNFAIP1, TNFAIP3, TNFAIP6, TNFRSF10B, TNFRSF10D, TNFRSF12A, TNFRSF21, TNFRSF8, TNFRSF9, TNIK, TOR4A, TOX2, TP53RK, TPBG, TPD52L1, TPM1, TRAF4, TRAPPC2L, TRIM16, TRIM58, TRIM6, TRNP1, TRUB1, TSPAN4, TSPAN5, TUBB2A, TUBB6, TWIST2, TXNRD1, UBE2M, UCHL1, ULBP2, UPK1B, USP2, USP44, VAMP3, VAT1, VCAM1, VEGFC, VGLL3, VNN1, VPS25, VPS26C, VPS53, VTN, WDR1, WNK4, WNT2B, WNT4, WNT5A, WSB1, WWC1, WWC2, YIPF5, ZBTB24, ZC3H12A, ZC4H2, ZFHX4, ZMAT3, ZMYM6, ZNF697, ZPLD1

Column: bjc2013315x5.xls-Sheet1-Gene_symbol
Caption: Click here for additional data file
Genes (608): A2M, ABLIM1, ACE2, ACP3, ACP5, ACSM3, ACVR2B, ADAM28, ADAMDEC1, ADAP2, ADGRF5, ADGRG1, ADGRL4, AGBL3, AGR2, AIF1, AIF1L, ALDH1A1, ALDH3B2, ALKBH6, ALOX5, AMY1A, ANGPT1, ANGPT2, ANK3, ANKRD20A1, ANKRD22, ANO1, AP1S2, APBB1IP, APCDD1, APOC1, APOE, APOL1, ARHGAP30, ARHGAP8, ARID2, ARMC8, ARRDC3, ARSL, ASRGL1, ATF7IP, ATP6V1C2, ATPSCKMT, B3GNT7, B4GALNT3, BCL2, BCL2A1, BCL2L11, BCO1, BLNK, BMPR1B, BSPRY, BTNL9, C12orf56, C1QA, C1QB, C1QC, C1orf162, C1orf210, C2CD4A, C2CD5, C3AR1, C5AR1, C7, CA8, CALCRL, CAPN12, CAPN13, CAPS, CARD8, CBFA2T2, CCDC88C, CCL18, CCL3, CCL5, CCL8, CCM2L, CCNE1, CCR1, CD163, CD24, CD302, CD36, CD47, CD52, CD69, CD93, CDC50B, CDH1, CDS1, CEBPA, CELSR1, CEP350, CEP44, CERT1, CFAP44, CFAP70, CFAP91, CHD2, CHD7, CHKB, CHL1, CLDN10, CLDN3, CLDN4, CLDN7, CLEC7A, CLIC2, CLTRN, COL14A1, COL15A1, COL27A1, COL4A3, COLEC11, CP, CPED1, CPM, CR1, CSF1R, CSGALNACT1, CSPP1, CTSS, CX3CL1, CXCR4, CYBB, CYP2C18, CYP2C9, CYS1, CYTIP, CYYR1, DCAF12L1, DCDC2, DDX17, DEFB1, DICER1, DIRAS2, DLX5, DLX6, DNER, DOCK8, DYRK2, ECM2, ECSCR, EDNRB, EED, EFHC2, EFHD1, EGR1, EGR2, EHF, ELF3, ENPEP, ENPP2, ENTPD1, EPB41L5, EPCAM, EPN3, ERAP2, ERBB3, ERBB4, ERG, ERP27, ESRP1, ESRRG, ESYT2, EVI2A, EVI2B, F13A1, FAM107A, FAM135A, FARP1, FBLN1, FCER1G, FCGR1A, FCGR2A, FCGR2B, FCGR3A, FCGR3B, FGD4, FGFR3, FGFR4, FGL2, FMO1, FNBP1, FNDC1, FOLR1, FOLR2, FOS, FPR1, FPR3, FREM2, FRZB, FXYD2, FXYD3, FXYD6, FYB1, FZD10, FZD3, FZD5, GABRP, GALNT3, GATM, GBA3, GCNT2, GDA, GGT1, GGTA1, GIGYF2, GIMAP1, GIMAP4, GIMAP6, GIMAP7, GIMAP8, GJB1, GLCCI1, GLDC, GMFG, GPATCH2, GPM6B, GPNMB, GPR160, GPR183, GPR34, GPR65, GPX3, GRAMD1C, GRB14, GRHL1, GRHL2, GUCY1A1, GUCY1B1, H1-2, H2AC4, H2AC6, H2BC21, H2BC5, H3C4, HAVCR2, HBA1, HCLS1, HEYL, HGD, HIP1R, HLA-DMB, HLA-DPA1, HLA-DPB1, HLA-DQA1, HLA-DRA, HMGCR, HNF1B, HNMT, HNRNPA1, HOOK1, HOPX, HOXB6, HOXB7, HS3ST1, IFI30, IFI44, IFI44L, IGDCC4, IGF1, IGF2BP3, IGK, IGL, IGSF6, IKZF2, IL1R2, IL1RN, IL6R, ILDR1, IMPA2, INAVA, IPCEF1, IQGAP2, IRF6, ITGA9, ITGB6, IVNS1ABP, JAG1, JMY, KCNE3, KCNG3, KCNJ16, KCNJ2, KCTD12, KDM7A, KIT, KIZ, KLHL14, KLHL3, KLK6, KLK8, KMO, KRTCAP3, LAD1, LAMA3, LAMB3, LAMP5, LAPTM5, LARGE2, LCN2, LCP2, LDLRAD4, LEFTY1, LGR5, LILRB1, LIMCH1, LLGL2, LONP2, LPAR6, LRATD1, LRG1, LRRC69, LRRK2, LY75, LYZ, MACROD2, MAFB, MAL, MAL2, MALSU1, MAN1C1, MANEAL, MAP3K5, MAP7, MARVELD3, MBOAT1, MDK, MECOM, MEF2C, MERTK, MET, MFAP3L, MFNG, MGA, MGAT4A, MGP, MITF, MMAA, MMP12, MMP7, MMRN2, MNDA, MNX1, MPEG1, MPZL2, MRC1, MS4A4A, MS4A6A, MS4A7, MSR1, MUC1, MUC20, MYCL, MYH14, MYLIP, MYO5C, MYO6, N4BP2, NACA, NCALD, NCOA2, NDRG1, NDUFB4, NFAT5, NLGN4X, NOTCH3, NOX4, NPTX2, NR1H4, NR4A1, NR4A2, NRCAM, NRN1, OFD1, OVOL2, PABPC1L, PAG1, PAPLN, PATJ, PAX8, PCCA, PCDH17, PCDH7, PCF11, PCSK6, PDCL3, PDE4B, PDE9A, PDK4, PECAM1, PEG3, PELI1, PGGHG, PHIP, PIGR, PIK3AP1, PILRB, PITX2, PIWIL4, PKHD1, PKP3, PLCH1, PLEK, PLPP3, PLXDC1, PLXNB1, POGZ, POTEM, POU5F1, PPP1R14A, PPP1R14C, PPP1R3B, PPP1R9A, PPP2R2C, PRAME, PRDM1, PREX2, PRIMA1, PRKX, PRLR, PRODH, PROM1, PROM2, PRRG4, PRSS8, PTCH1, PTPRC, PTPRM, RAB11FIP4, RAB3IP, RAD54B, RAD54L2, RAPGEF5, RASD1, RASEF, RASL12, RASSF6, RBM15, REPS1, RESF1, RGCC, RGL3, RGS1, RGS2, RHEX, RIMKLB, RNASE1, RNASE6, RNASET2, RNF144A, RNF157, RNF182, RNPC3, RORC, RPL7, RPS6KA5, RSAD2, RSPH1, RXFP1, RYR1, S100A4, S100A8, S100A9, SALL1, SAMSN1, SCAF11, SCEL, SCGB1D2, SCGB2A1, SCIN, SCNN1A, SDC1, SEC16B, SELENOP, SEMA6A, SENP7, SERPINA1, SERPINA5, SESTD1, SETBP1, SFTA2, SGK2, SH3YL1, SHANK2, SIX4, SLA, SLC15A1, SLC16A14, SLC16A6, SLC1A3, SLC25A29, SLC26A2, SLC27A3, SLC29A2, SLC3A1, SLC44A3, SLC44A4, SLC60A2, SLC6A12, SLC6A13, SLC6A6, SLC7A2, SLC8A1, SLCO2B1, SMOC2, SNED1, SORBS1, SORL1, SOX17, SPAG17, SPARCL1, SPON1, SPP1, ST14, ST3GAL6, ST6GALNAC1, ST8SIA4, STAB1, STOX1, STT3B, SULT1C2, SUSD4, SVIP, SYK, SYNE2, SYT17, SYTL1, SYTL3, TACSTD2, TASOR2, TBC1D30, TC2N, TCIM, TCN2, TFAP2A, TFCP2L1, THEMIS2, THRB, THSD7A, TJP3, TLR5, TLR8, TM4SF18, TMC4, TMC5, TMCC3, TMEM125, TMEM139, TMEM144, TMEM176B, TMEM273, TMEM45B, TMEM63A, TMPRSS4, TMT1B, TNFRSF1B, TNFSF10, TOX3, TRIM29, TSPAN1, TSPAN12, TTC39A, TXNIP, TYROBP, UACA, UCP2, UGT2B28, URI1, USP25, USP34, VAV1, VAV3, VCAN, VPS13C, VSIG4, VTCN1, VWF, WDR33, WDR72, WDR91, WFDC1, WNT7A, XDH, ZBTB10, ZBTB20, ZBTB44, ZC2HC1B, ZFP36L2, ZFYVE16, ZIC2, ZNF10, ZNF14, ZNF165, ZNF248, ZNF292, ZNF33A, ZNF33B, ZNF420, ZNF439, ZNF44, ZNF443, ZNF518A, ZNF585A, ZNF600, ZNF638

Column: bjc2013315x1.xls-Sheet1-Gene_symbol
Caption: Click here for additional data file
Genes (602): A2M, ABLIM1, ACP5, ACVR2B, ADAM28, ADAMDEC1, ADGRG1, ADGRG2, AGBL3, AIF1, AIM2, ALDH3B2, ALKBH6, ALOX5, ALPL, AMY1A, AMY2B, ANGPT2, ANK3, ANKRD22, ANKRD28, ANKRD46, APBB1IP, APCDD1, APOC1, APOE, ARHGAP30, ARHGAP9, ARL4C, ARMC8, ASRGL1, ATF7IP, ATP6V1B1, AUTS2, BBOX1, BCAM, BCL11A, BCL2, BCL2A1, BCL2L11, BCL6, BICD1, BLNK, BMP7, BMPR1B, BOC, BSPRY, BTNL9, C12orf56, C1QA, C1QB, C1QC, C1QTNF3, C1orf162, C2, C2CD5, C3AR1, C4A, C5AR1, C7, CAMTA1, CAPS, CCDC146, CCDC170, CCDC88C, CCL28, CCL3, CCL4, CCL5, CCL8, CCM2L, CCR1, CCR5, CD163, CD24, CD300A, CD4, CD47, CD52, CD53, CD69, CD74, CD86, CD93, CDC42BPA, CDC50B, CDH1, CDH6, CEBPA, CELSR1, CEP350, CFAP70, CHD2, CHD7, CHI3L1, CHKB, CHL1, CHODL, CLDN3, CLDN4, CLDN7, CLEC7A, CLIC2, CLIC5, CLMN, CLU, CMPK2, CMTM7, COL10A1, COL14A1, COL23A1, COL9A2, CP, CRABP1, CRABP2, CRACR2B, CSF1R, CTSS, CX3CL1, CX3CR1, CXCL10, CXCL11, CXCL9, CXCR4, CYBB, CYP4B1, CYP4X1, CYRIB, CYTIP, CYYR1, DACH1, DAPL1, DCN, DEF6, DEFB1, DNAI7, DOCK8, ECRG4, EED, EGFL6, EGR1, EHF, ELF3, EMG1, ENPEP, ENPP2, ENTPD1, EPCAM, EPN3, EPS8L1, ERBB3, ERBB4, ERP27, ESPN, ESR1, ESRP1, ESRRG, ESYT2, EVI2A, EVI2B, EYA2, F13A1, FAM107A, FAM3B, FARP1, FCER1G, FCGBP, FCGR1A, FCGR2A, FCGR2B, FCGR3A, FCGR3B, FGL2, FILIP1, FMO1, FNBP1, FNDC1, FOLH1, FOLR1, FOS, FPR3, FRZB, FUBP1, FXYD3, FXYD6, FYB1, FZD10, FZD3, GABBR1, GALNT3, GALNT6, GATA3, GBP5, GGT6, GGTA1, GIMAP1, GIMAP4, GIMAP6, GIMAP7, GIMAP8, GLCCI1, GLDC, GLDN, GLMN, GNA15, GPM6B, GPNMB, GPR160, GPR183, GPR34, GPR65, GPX3, GRAMD1C, GREB1, GRHL1, GRHL2, GUCY1A1, GUCY1B1, GZMA, GZMB, H1-2, H2AC6, H2BC21, H2BC5, H4C1, HAVCR2, HBA1, HCLS1, HEY2, HLA-DMA, HLA-DMB, HLA-DOA, HLA-DPA1, HLA-DPB1, HLA-DQA1, HLA-DRA, HLA-DRB1, HNRNPA1, HOPX, HPGD, HSPA6, IDO1, IFI30, IFI44, IFI44L, IFIH1, IFIT1, IFIT2, IGF1, IGF2, IGK, IGL, IGSF6, IKZF1, IKZF2, IL10RA, IL1RN, IL20RA, IL2RG, IL6R, ILDR1, INAVA, IQGAP2, IRF6, ITGA9, ITGB2, ITGB6, ITGB8, JAG1, KCNE3, KCNJ2, KCTD1, KCTD12, KDM7A, KIF5C, KIFC2, KLHL14, KLK10, KLK6, KLK7, KLK8, KMT2C, KRT23, KRT6A, KRTCAP3, KYAT3, LAD1, LAMP3, LAMP5, LAPTM5, LARGE2, LCN12, LCN2, LCP2, LDLRAD4, LEF1, LEMD1, LGR5, LGR6, LILRB1, LINGO1, LOC100129098, LONP2, LPAR3, LRIG1, LRP6, LRRTM1, LSR, LST1, LY75, LYPD1, LYPD6B, LYZ, MACROD2, MAFB, MAL, MAL2, MALSU1, MAP2K6, MARVELD3, MBOAT1, MDH1B, MDK, MECOM, MEF2C, MEIS1, MEOX1, MERTK, MGA, MGAT4A, MGP, MIS18BP1, MMAA, MMP12, MMP7, MMRN2, MNDA, MPEG1, MPP7, MPPED2, MPZL2, MRC1, MS4A4A, MS4A6A, MS4A7, MSLN, MSR1, MUC1, MUC16, MUC20, MX2, MYB, MYCL, MYCN, MYH14, MYLIP, MYO6, NACA, NCALD, NCOA2, NDUFB4, NFAT5, NIPBL, NLGN4X, NOTCH3, NPAS3, NPNT, NPR1, NR4A2, NRCAM, NSUN7, OAS1, OAS2, OLFML2A, OVOL2, PABPC1L, PAG1, PARP14, PARVG, PATJ, PAX8, PAXX, PCDH19, PCDH7, PCK1, PCP4, PDCD6, PDCL3, PDE4B, PDE7A, PDE9A, PDK4, PECAM1, PEG10, PEG3, PELI1, PGGHG, PHF20L1, PHIP, PIK3AP1, PIK3R3, PILRB, PIPOX, PKP3, PLAG1, PLEK, PLEKHA8, PLEKHG4B, PLPP3, PLXDC1, PLXNB1, PLXNC1, POGZ, POTEM, POU2F3, PPP1R14C, PPP1R16A, PPP1R1B, PPP1R9A, PRAME, PRDM1, PRIMA1, PROM1, PROM2, PRR15L, PRRG4, PRSS21, PRSS8, PTCH1, PTPRC, PTPRG, RAB11FIP4, RAB25, RAB39B, RAPGEF3, RAPGEF5, RASEF, RASGEF1A, RBM15, RBM25, RESF1, RGCC, RGL3, RGS1, RGS16, RGS2, RHEX, RLIM, RNASE1, RNASE6, RNASET2, RNF125, RNF144A, RNF157, RNPC3, RSAD2, RSPH1, RTKN, RUNX3, RYR1, S100A1, S100A14, S100A4, S100A8, S100A9, SAMSN1, SBK1, SCARA3, SCGB1D2, SCGB2A1, SCNN1A, SERPINA1, SETBP1, SGCD, SH3YL1, SIX4, SKAP1, SLA, SLAMF8, SLC16A6, SLC1A3, SLC25A29, SLC27A3, SLC27A6, SLC29A2, SLC40A1, SLC44A4, SLC4A11, SLC5A3, SLC6A13, SLFN13, SMOC2, SORBS1, SORL1, SOX13, SOX17, SPARCL1, SPINK5, SPON1, SPP1, SRGAP3, SSPN, ST14, ST3GAL6, ST6GALNAC1, ST6GALNAC2, ST8SIA4, STAB1, STK4, STON2, STRBP, STT3B, SULT1C2, SUSD2, SUSD4, SYK, SYT13, SYT17, SYTL1, TACSTD2, TAGAP, TBX2, TC2N, TCEA3, TCF7L2, TCIM, TFEC, THEMIS2, THNSL1, THRB, THSD4, TIGD7, TJP3, TLR5, TMC4, TMC5, TMC6, TMEM100, TMEM125, TMEM139, TMEM176B, TMPRSS3, TMPRSS4, TMT1A, TMT1B, TMTC1, TNFRSF1B, TNFSF10, TNFSF13B, TNK2, TNNT1, TNRC6A, TOX, TRIM29, TSHZ2, TSPAN1, TSPAN12, TTC39A, TYROBP, UACA, UCP2, UGT8, UQCRC2, URI1, USP34, VAV3, VGLL1, VSIG4, VTCN1, VWF, WAS, WDR33, WDR72, WDR91, WFDC2, XAF1, XK, XKR4, XPR1, ZBED2, ZBTB10, ZFP36L2, ZFP62, ZNF135, ZNF14, ZNF141, ZNF165, ZNF248, ZNF251, ZNF302, ZNF33A, ZNF420, ZNF439, ZNF44, ZNF493, ZNF559, ZNF572, ZNF585A, ZNF638, ZNF791, ZNF862, ZNF91

Column: bjc2013315a.nxml--Gene_symbol
Caption: Out of 2225 genes, 985 were found upregulated in UOC when compared with HOSE (**Table 5**)  Fifteen most frequently upregulated genes in undifferentiated EOC vs HOSERGS1IGLV1–44SCGB2A1LPAR3EHFRBM35ASPON1LYZCPIGHV 4–31EVI1VTCN1TACSTD1
Genes (11): CP, EHF, EPCAM, ESRP1, LPAR3, LYZ, MECOM, RGS1, SCGB2A1, SPON1, VTCN1

Column: bjc2013315x6.xls-Sheet1-Gene_symbol
Caption: Click here for additional data file
Genes (630): ABAT, ABI3BP, ABRACL, ABTB3, ACOT7, ACTG2, ACTN1, ADAM12, ADAM19, ADAMTS3, ADGRB2, ADGRD1, ADIRF, ADORA2B, ADTRP, AFAP1, AHRR, AIFM2, AJUBA, AK2, AK5, AKIP1, AKR1B1, ALDH1A2, ALDH1A3, ALDH1B1, ALDH1L2, ALDH3A2, ALKAL2, ALPK2, ANTXR1, ANXA10, ANXA3, ANXA6, ANXA8, AOX1, AP1S3, APH1B, APLP1, APOA1, APOBEC3B, APOBEC3C, ARHGAP20, ARHGAP23, ARHGDIA, ARHGEF26, ARL14, ARMC9, ARPC4, ARPC5, ARSI, ARSJ, AS3MT, ASNS, ASPHD1, ASTN1, ATP8B3, AVEN, AXL, BAMBI, BASP1, BCAR3, BCAT1, BCHE, BDKRB1, BDNF, BEAN1, BEND7, BEX1, BHLHE41, BID, BMP1, BMP2, BNC1, BOC, BST1, BTG3, C1QTNF1, C1S, C2, C3, C3orf52, C6orf141, C8orf48, CA3, CALB2, CALD1, CAMK2N2, CARHSP1, CARS1, CAV1, CAVIN1, CAVIN2, CAVIN3, CBR3, CCDC80, CCDC9B, CCL2, CCL26, CCL7, CCN1, CCN2, CCNA1, CCND2, CCNYL1, CD200, CD40, CD44, CD82, CDC42EP1, CDCA7L, CDH11, CDH13, CDH2, CDH4, CDH8, CDK14, CDK6, CDKN1A, CELF2, CEMIP, CFAP300, CFAP46, CFL2, CHAC1, CHI3L1, CHI3L2, CLDN1, CLDN11, CLDN15, CLIC4, CLIC5, CLIP3, CLMP, CMKLR2, CNGB1, CNN1, CNN3, CNRIP1, CNTNAP1, COL16A1, COL4A5, COL4A6, COL5A2, COL8A1, CORO1C, CORO2B, COTL1, CPA4, CRB2, CRIM1, CSRP1, CTIF, CTNNA1, CTSE, CXADR, CXCL1, CXCL3, CXCL5, CXCL6, CXCL8, CYB5R2, CYP17A1, CYTL1, DAB2, DAPK3, DAW1, DAXX, DCBLD2, DDAH1, DDR2, DEF8, DENND1A, DIAPH3, DIPK1A, DIRAS3, DKK1, DKK3, DLGAP1, DMRT2, DNAJC19, DNAJC22, DOK5, DPP4, DPYSL3, DPYSL4, DRAM1, DRC11, DSC3, DTNA, DUSP1, EFEMP2, EHD1, EHD2, EIF1, EIF4EBP1, EIF5A2, EMP3, ENAH, ENTPD4, EPDR1, ERRFI1, ETS1, ETV7, EVA1C, EZR, FAM110B, FAM153A, FAM216A, FAXC, FBLIM1, FBLN2, FBXO32, FCMR, FCRLB, FDCSP, FEZ1, FGF1, FGF2, FGF9, FGFBP1, FH, FHL1, FHL2, FILIP1L, FKBP1A, FLNC, FLRT2, FN1, FOSL1, FOXD1, FRAS1, FRMD4A, FRMD5, FRMD6, FSCN1, FST, FSTL3, FXYD5, FYN, GALNT10, GAS1, GATA4, GATA5, GATA6, GDAP1, GFPT2, GKN2, GLIPR1, GLIPR2, GLRX3, GNG12, GPR162, GPR176, GPR37, GPRC5A, GRB10, GREM1, GSDME, GSTO1, GSTT1, GXYLT2, GYPC, HACD1, HBB, HBEGF, HEG1, HHIP, HIVEP3, HOMER3, HOXA5, HSD17B6, HSD3B1, HSPB3, HSPB7, HSPB8, HYCC1, HYI, ICAM1, ID1, ID3, ID4, IER3, IFI27L2, IGFBP6, IKBIP, IL18, IL1A, IL1B, IL32, INF2, INPP5A, IRAK2, IRS2, IRX5, IVL, JAM3, JPH1, KATNAL1, KCNB1, KCNC4, KCNG1, KHDRBS3, KLF9, KLHL29, KLHL7, KLK11, KRT7, KRT8, KRT80, KRTAP2-4, L3HYPDH, LACC1, LACTB, LARP6, LAYN, LEPROTL1, LGALS8, LHX2, LIF, LIMA1, LIX1L, LMCD1, LONRF2, LOX, LOXL1, LRRN4, LSS, LXN, MACROH2A1, MAF, MAP1B, MAP1LC3B, MAP3K7CL, MAPRE2, MARCKS, ME1, MEDAG, MEIOB, MEIS2, MELTF, MGARP, MGST1, MIB2, MICAL2, MICB, MLLT11, MN1, MSANTD3, MSC, MSRA, MSRB3, MT1E, MT1G, MT1H, MT1HL1, MT1M, MT1X, MT2A, MTHFD1L, MXRA5, MYH9, MYL9, MYOZ2, MYRF, NACC2, NANOS1, NAP1L2, NDN, NDRG4, NEDD4, NEFH, NEGR1, NF2, NFASC, NFIB, NFIC, NHERF1, NIPAL3, NKX3-1, NLRP1, NMT2, NNMT, NOL4L, NOX1, NPPB, NPY, NQO1, NR2F1, NRP2, NT5E, NTMT1, NTNG1, NUDT11, NXN, OBSL1, ODAPH, OGFRL1, OLFML1, OLR1, OR2W3, OXTR, P2RX5, P4HA2, P4HA3, PALM2AKAP2, PAMR1, PANK2, PAPPA, PAPSS2, PCDH10, PDE4DIP, PDGFD, PDLIM1, PDLIM2, PDLIM3, PDLIM4, PDLIM5, PDPN, PGAP4, PHF19, PHLDA2, PHLDB2, PIK3CD, PKIA, PLEK2, PLIN2, PLN, PLOD2, PLP2, PLPP4, PNMA2, POGLUT2, POLH, POSTN, PPP4R4, PRAG1, PRKAG2, PRNP, PROCR, PRPS1, PRR9, PSMB2, PSMD9, PSPH, PTGES, PTGIS, PTGS2, PTPRH, PTX3, PYCARD, RAB27B, RAB32, RAB33A, RAB38, RAB3B, RAB7B, RAC2, RARRES1, RBM24, RBMS3, RCAN1, REC8, RECK, REXO2, RFLNA, RFLNB, RFTN1, RGS17, RGS4, RHBDL2, RHOC, RIPOR3, RLN1, RNF128, RNF24, RNH1, ROBO3, ROR1, RPL23, RPS27L, RRAD, RRAS, RRAS2, S100A16, S100A2, SAA1, SALL2, SAMD4A, SARM1, SBSPON, SCG5, SCLY, SCN1B, SEL1L2, SERP2, SERPINB2, SERPINE1, SERTM1, SFTPD, SH2D4A, SH3BP4, SH3RF2, SHB, SIRPA, SLC12A8, SLC16A1, SLC16A2, SLC1A1, SLC22A3, SLC25A23, SLC25A43, SLC2A3, SLC2A6, SLC31A2, SLC39A14, SLC39A8, SLC47A1, SLC7A7, SLC7A8, SLC9D1, SLCO3A1, SLIT3, SMPD3, SNAP23, SNCAIP, SOCS2, SOD2, SP6, SPANXA1, SPARC, SPEG, SPINK6, SPOCD1, SPOCK1, SPRR2B, SPRR2G, SQSTM1, SRPX, SRR, ST3GAL1, ST3GAL5, ST6GALNAC3, ST6GALNAC5, ST7L, STAR, STC2, STRIP2, SULF1, SUN1, SUSD5, SVEP1, SYNC, SYNGR3, SYNJ2, SYNPO2L, TAGLN, TAGLN2, TAX1BP3, TBX3, TCEAL2, TCEAL7, TCP11L1, TENM2, TFRC, TGFB1I1, TGFB2, TGFBI, TGFBR1, THBS1, THY1, TIMP3, TLCD5, TM4SF1, TMEM132A, TMEM14B, TMEM158, TMEM217, TMEM98, TNC, TNFAIP3, TNFRSF12A, TNFRSF8, TNFRSF9, TNIK, TOR4A, TOX2, TP53I3, TPM1, TPM2, TPM4, TRIB3, TRIM16, TRIM58, TRIM6, TRIP6, TRNP1, TSPAN4, TSPAN5, TUBA1A, TUBB2A, TUBB6, TWIST2, TXNRD1, UCHL1, ULBP2, UNC5B, UPK1B, UPK3B, USP2, VAMP3, VCAM1, VEGFC, VGLL3, VTN, WASF1, WDR1, WLS, WNK4, WNT2B, WNT4, WT1, WWC1, ZC3H12A, ZC4H2, ZFHX4, ZFPM2, ZNF703, ZPLD1, ZYX
